Paper: PMC10791923
Gene lists read by software from the paper's tables and supplementary files (Rummagene). Names were converted to human gene symbols, whatever the organism studied; row order is not kept.

Column: fimmu-14-1279003.nxml-Table_1-Unnamed_0
Genes (12): TNFSF10, CXCL10, IL10, CX3CL1, TNFSF11, CSF1, IL15, CXCL11, CCL2, OSM, CCL7, IL6
